Paper: PMC10585249
Gene lists read by software from the paper's tables and supplementary files (Rummagene). Names were converted to human gene symbols, whatever the organism studied; row order is not kept.

Column: fimmu-14-1216580.nxml--RECEPTOR
Caption: receptor (P2Y14R: UDP-glucose and UDP-galactose), and receptors manifesting mixed agonist affinity (P2Y2R: ATP=UTP) (120) (**Table 1**)  P2Y Receptor FamilyP2Y1P2Y2P2Y4P2Y6P2Y11P2Y12P2Y130P2Y14
Genes (6): P2RY6 P2RY4 P2RY13 P2RY12 P2RY2 P2RY1
